Source: Rummagene, which extracts columns of genes from supplementary tables. Genes are given as human symbols even where the study used another organism, and not in the table's order.

Genes (12): ANKRA2, ANXA4, ARHGEF3, ASCC3, ASTN2, BBC3, CDKN1A, DDB2, EI24, FBXO22, FDXR, H2BC5
Column: 41598_2019_Article_54967.nxml--Gene_symbol
Caption: matrix of the genes with each other using the commands cor and e in R**2**  Signature genes for continuous dose reconstructionRPS27LSESN1SLC4A11SLC7A6TNFRSF10BTRIAP1URODVWCEWIG1XPCZNF337ZNF541

Genes (13): DRAM1, GADD45A, GDF15, IL21R, LIG1, MAMDC4, MAP4K4, PCNA, PHPT1, PLK3, PPM1D, PTP4A1, REV3L
Column: 41598_2019_Article_54967.nxml--Unnamed_1
Caption: matrix of the genes with each other using the commands cor and e in R**2**  Signature genes for continuous dose reconstructionRPS27LSESN1SLC4A11SLC7A6TNFRSF10BTRIAP1URODVWCEWIG1XPCZNF337ZNF541

Genes (12): RPS27L, SESN1, SLC4A11, SLC7A6, TNFRSF10B, TRIAP1, UROD, VWCE, XPC, ZMAT3, ZNF337, ZNF541
Column: 41598_2019_Article_54967.nxml--Unnamed_2
Caption: matrix of the genes with each other using the commands cor and e in R**2**  Signature genes for continuous dose reconstructionRPS27LSESN1SLC4A11SLC7A6TNFRSF10BTRIAP1URODVWCEWIG1XPCZNF337ZNF541

Genes (37): ANKRA2, ANXA4, ARHGEF3, ASCC3, ASTN2, BBC3, CDKN1A, DDB2, DRAM1, EI24, FBXO22, FDXR, GADD45A, GDF15, H2BC5, IL21R, LIG1, MAMDC4, MAP4K4, PCNA, PHPT1, PLK3, PPM1D, PTP4A1, REV3L, RPS27L, SESN1, SLC4A11, SLC7A6, TNFRSF10B, TRIAP1, UROD, VWCE, XPC, ZMAT3, ZNF337, ZNF541
Column: 41598_2019_54967_MOESM1_ESM.xlsx-signature_genes-Supplemental_data_1_Genes_with_positive_correlations_with_dose_in_training_sets
Caption: that the dose response shapes for all of these genes are very similar (Fig. **1**)  Supplementary Dataset 1

Genes (36): BCL2L2, C18orf21, CHORDC1, COPA, COQ5, COQ9, EEIG2, EXOSC3, GATAD1, GTF2E1, GTF2H1, LSM12, MTNAP1, NFS1, OSBP, PDE4DIP, PEX13, PIK3CA, PPIL2, PRPF38B, PURB, QTMAN, RBMX, RBMXL1, RCL1, RFC1, SEPHS1, SMARCAD1, TBX19, TFG, TSN, TTF1, VGLL4, WDR74, ZNF326, ZXDC
Column: 41598_2019_54967_MOESM1_ESM.xlsx-normalizer_genes-Supplemental_data_1_Normalizer_genes
Caption: that the dose response shapes for all of these genes are very similar (Fig. **1**)  Supplementary Dataset 1

Paper: PMC6895166
